Paper: PMC12590707
Source: Rummagene, which extracts columns of genes from supplementary tables. Genes are given as human symbols even where the study used another organism, and not in the table's order.

Column: 12967_2025_7085_MOESM4_ESM.xlsx-Chromatin-Gene
Genes (864): RAD51, ARID4B, PYGO1, SIN3A, HDAC5, MIER3, SETD4, PCGF5, WAC, TAF7, SUPT7L, GATAD1, HR, TDRKH, BCOR, ZNF541, CBX7, HMGN3, CHMP1A, MLLT1, NFYB, SAP25, MYSM1, CUL3, UBN1, SAP30L, MLLT10, TDG, OGT, HIRIP3, MSL2, TDRD7, USP36, ASXL1, EXOSC4, KDM4A, CDK9, PHF19, CDK17, BRD7, DBF4B, SETD2, RCC1, ARRB1, PRMT1, PRDM13, ZBTB7C, SUPT3H, UBTF, TOX3, UBE2A, NASP, BANF1, PIWIL4, CUL4B, UBE2B, EYA3, SUV39H2, UIMC1, PRC1, MSL3, PPARGC1A, ADNP, CBX4, MECOM, TLK1, ZHX1, BTAF1, FXR2, SF3B1, GFI1B, TSSK6, L3MBTL2, DPY30, EPC1, ZGPAT, KANSL1, EP400, AKAP1, NCOA5, BMAL1, HDAC8, TADA2A, DUSP1, BRD2, APOBEC3A, EXOSC5, UHRF2, PATZ1, TDRD9, MAX, DNMT3B, SIRT5, HINFP, RPS6KA4, RRP8, TAF2, CIC, NSL1, SMC1A, CHAF1A, PES1, ASXL3, ZBTB24, ING1, ENY2, KDM5A, PHF14, HCFC2, CBX3, MAP3K7, PPP4R3A, ATXN7, ANP32A, SF3B3, PAXIP1, RB1, DEK, HMGA2, PRMT6, TEX10, NCOA7, RNF8, PRKAG1, TDRD12, MAPKAPK3, ARID3B, MBD6, NFRKB, HIRA, MDM4, MEN1, HMGB3, PRKAB1, SMARCB1, SIRT6, DDX21, PRMT8, SIRT2, PCGF2, SETD1B, KMT2C, TDRD3, IGFBP7, APOBEC2, BRD9, SMARCE1, UBE2D3, CDK1, ACTR3, BCORL1, BCL10, CHTOP, PRDM12, SETD5, AURKB, NAP1L1, PARP4, SMARCC1, A1CF, USP44, UBE2T, TADA1, TSPYL6, PPM1G, EZH2, SIRT4, RAD54B, FMR1, TADA3, HDAC2, WSB2, PRDM7, ACTL6A, MST1, MDM2, RIOX1, ING5, HMGN1, PSIP1, RIT1, ZMYM1, BRD8, CBX6, AURKC, TONSL, SMYD3, TERF2, RNF2, RUVBL1, SATB2, KDM2A, MBD5, PHF6, PRDM1, SMARCAL1, APOBEC1, MORF4L2, PPP2CA, SMARCD3, RPS6KA3, EXOSC8, ANP32B, DNTTIP2, ZMYND8, TFF1, DR1, PKM, PHF2, PRDM16, CREBBP, NIPBL, SETD1A, IDH2, SP1, FOXP2, TRIM27, KEAP1, MTA3, NPM1, GLYR1, SSRP1, BRCA2, PHF3, NCOA1, EYA1, SS18L1, L3MBTL4, ARID1B, SIN3B, SRCAP, ZHX2, TAF12, CDYL, RUVBL2, ACTB, INO80B, NPM2, NAA60, TP53, PPP4R3B, KDM3A, CDK2, CARM1, TAF6, TLK2, ZMYND11, ZRANB3, PRDM10, NBN, LEO1, BOD1, SNAI2, ELP1, USP7, RCOR3, HMGB2, TOP2A, PHF20, CDY2A, NCOR1, CLOCK, CDK5, DNAJC1, KDM4D, CBX8, PHF7, RPS6KA5, DDB1, ALKBH1, PCGF6, SND1, PADI1, HCFC1, UBR5, MGA, HBP1, RCOR1, CHD3, KAT2A, SMARCC2, HAT1, CUL1, FOXP3, CHD1, BAP1, CDC73, PPP4R2, BANF2, HMGN5, TBL1XR1, ASF1B, GATAD2B, HDGF, YAF2, MIER2, CHEK1, ZNF217, HLTF, TAF4, AHCTF1, PRDM6, KDM7A, WDR5, JDP2, DNMT3A, TFDP1, MTA2, SGF29, TSPYL2, NEK9, ZNF516, ACTR2, BRD4, ACTR8, TRIM16, SCML4, NFYC, ING4, BAG6, RARA, KDM1B, GTF3C1, SENP1, TSPYL1, FBRS, LMNB1, SAFB, JADE2, BRWD1, PRKCA, BAHD1, BRDT, HELLS, ZBTB16, FBL, SMARCA2, UBE2H, APBB1, BACC1, WDR77, EXOSC6, MPHOSPH8, GTF2I, JMJD4, MCRS1, MBD3, LAS1L, ZBTB33, HDAC3, TADA2B, KDM6B, BRD3, PRDM11, GSE1, EP300, DBF4, UHRF1, BMI1, UBE2D1, ACTL6B, TET3, HMG20B, ACTR3B, EID1, HDAC7, RAD54L2, CBX2, SCML1, JPT1, JMJD8, SCML2, TAF10, CXXC1, SETD6, SP140, HMGN4, RBBP4, NSD3, DZIP3, ATM, GADD45B, POGZ, HMGN2, YWHAB, CTCF, KMT5C, PBK, SFPQ, IDH1, PELP1, WDR82, HMGB1, TLE1, APOBEC3B, KDM5D, MOV10, ARID1A, MTF2, TAF1, TXN2, KDM5B, ATAD2B, RAG2, ARID3A, BBX, PHC2, OGA, MBIP, USP12, MGMT, INO80E, PHIP, DND1, CTCFL, TRRAP, USP46, HNF1A, ZFP57, RTF1, SMARCD2, STK4, MBD2, CDK3, KDM6A, RYBP, ZZZ3, SHPRH, PHF21A, DNTT, DDB2, DMAP1, ZBTB4, ATN1, USP15, RBP1, SMARCA5, TAF9B, RAD54L, NEK6, ACTR6, DOT1L, RING1, PBRM1, PARP1, TOP2B, SPOP, PWWP2B, SKP1, PPP4R3C, YEATS4, EED, PDS5A, RAC3, CRB2, JMJD7, SETD7, PARP3, IKZF3, TAF9, MEAF6, PHC3, SLF1, CDY1, ING2, ORC1, MLLT3, PRMT7, TDRD1, FBRSL1, LRWD1, EHMT2, SIRT1, UNK, TRIM24, CDYL2, NCOR2, SCMH1, CSNK2A1, PRMT9, KDM4C, NPAS2, APOBEC3G, SETD3, L3MBTL3, EYA2, TOX2, CDK7, PDP1, ATXN7L3, DPF3, ABRAXAS2, ZNF532, HDAC1, PRDM9, PCGF3, CHD5, CHD1L, PRDM15, DNAJC2, SP100, SMYD4, PRKDC, ZCWPW1, APOBEC3F, TAF3, APEX1, CLNS1A, PRMT3, CHD9, NSD1, TRIM28, SUZ12, RLIM, BAZ2A, CUL2, ZCWPW2, APOBEC3C, FOXA1, SUPT16H, PHF13, CIT, SENP3, ELP5, PCGF1, PRKCB, SFMBT1, SP110, RNF17, MOCS1, KANSL3, ELP3, HJURP, MSL1, RNF40, EXOSC2, TSPY1, TSPYL5, KMT2A, JADE1, ZNF592, DNMT1, BANP, RMI1, KMT5B, NCOA4, PDS5B, USP17L2, RAG1, STK31, GLYATL1, PAGR1, UCHL5, CHAF1B, SUDS3, HNRNPA1, TOPBP1, RNF20, CUL5, USP21, PKN1, JMJD6, YWHAE, DIDO1, ATAD2, BUB1, JARID2, PRDM14, NUCLEOLIN, CHMP1B, PHF10, KMT2B, MIS18BP1, PAK2, ING3, REST, ERBB4, BABAM2, USP11, SAP130, POLE3, NCOA6, KAT7, CHD2, KANSL2, ANP32E, DPPA3, CHUK, ARID2, KDM2B, PHF12, TTK, PRDM4, LMNA, MECP2, SMYD5, BRMS1L, NAP1L4, SRSF1, SYNCRIP, NOC2L, SFMBT2, CHD6, BAZ2B, KMT2E, PADI2, INO80, SATB1, BRCA1, DNMT3L, SETD9, UTY, KMT2D, GATAD2A, RAI1, PRKAG3, INO80D, BAZ1B, DTX3L, HDAC10, SIRT3, PRKAB2, XRCC1, EID2B, DAXX, LMNB2, UBE2N, CTR9, IKZF1, UBE2E1, ZFAT, ATF2, ALKBH3, PHF23, ZNHIT1, TET2, ASH1L, ZMYM4, SMARCA4, DHX30, ARID5B, MSH6, PRKCD, NCOA2, VEZF1, CECR2, MAZ, KDM4E, HMGA1, PARG, DAPK3, PADI4, NCOA3, FBXL19, ERCC6, ABRAXAS1, TRIM33, ERCC6L, HDAC4, ZHX3, MIER1, TERF1, RBBP5, SPEN, APOBEC3D, VPS72, TYW5, PHF20L1, INO80C, TLE2, HMG20A, BAZ1A, ASCL1, TLE4, FTO, PRR14, SRRM2, USP16, EXOSC3, KAT6B, BRPF1, MTA1, HDAC6, SRSF3, KAT5, ASH2L, ARID3C, USP22, YWHAZ, GABRG1, PRR12, CTBP2, HIF1AN, EXOSC7, BRPF3, SMARCD1, BPTF, SUPT6H, UBR7, EMSY, CHD8, CHRAC1, GADD45G, SETBP1, PRDM8, JADE3, SAP30, PAF1, NAP1L3, PRPF31, HSPA1A, ATRX, MRGBP, SMYD2, TAF5L, TAF5, KDM1A, HDAC9, TSPYL4, ELP2, NAT10, TOX, PHF21B, AIRE, VRK1, SET, ATR, YEATS2, RSAD1, APOBEC3H, TCF4, L3MBTL1, PYGO2, ZNF711, CTBP1, EXOSC1, MBD1, ARID5A, REV1, SS18L2, CBX5, PRMT2, TTF2, HASPIN, ACTR5, EZH1, GADD45A, PHC1, SMARCAD1, PRKAA1, FOXO1, CENPC, PHF1, KDM8, ERCC6L2, CDC6, AEBP2, DPF1, PRKAA2, MORF4L1, TDRD5, ASCL2, JMJD1C, JAK2, EID2, DDX50, BRMS1, GFI1, FOXP1, NSD2, USP49, TAF1L, MYO1C, SETDB1, USP3, FXR1, KDM3B, TOX4, CBX1, SMARCA1, TNP1, HDAC11, ORC2, LBR, ZNF687, NAP1L2, AICDA, MDC1, ZMYM5, HLCS, ASF1A, KAT6A, HUWE1, MASTL, RCOR2, FOXP4, RBBP7, BABAM1, SETDB2, SAP18, SMCHD1, MLLT6, MYBBP1A, ELP6, UBR2, EXOSC9, BRCC3, NAP1L5, SETMAR, TFPT, KDM4B, CUL4A, KMT5A, PADI3, IFIT3, PRMT5, TAF8, DPF2, TNP2, KAT2B, SIRT7, RSF1, RIOX2, CHD7, PRKAG2, ZMYM2, ASXL2, SUV39H1, BARD1, TET1, ZMYM6, YY1, BRD1, MBTD1, BRWD3, E2F6, CHD4, KAT8, MBD4, PCNA, TP53BP1, EHMT1, RBX1, PPP4C, RNF168, PRDM2, ATF7IP, ZMYM3, PRDM5, TAF6L, ELP4, VDR, GTF3C4, SMYD1, ZBTB38, ARID4A, HP1BP3, EPC2, EYA4, PHF8, AURKA, TRDMT1, PARP2, KDM5C

Column: 12967_2025_7085_MOESM4_ESM.xlsx-uniCox_CRG-Gene
Genes (18): PCNA, CBX7, CHAF1A, ZHX3, ARID5A, PKM, SMYD2, MOCS1, FOXP3, ASF1B, UCHL5, IGFBP7, EID2B, APOBEC3B, CHAF1B, MYO1C, FBXL19, TSPYL2

Column: 12967_2025_7085_MOESM4_ESM.xlsx-uniCox_lasso_CRG-Gene; 12967_2025_7085_MOESM4_ESM.xlsx-CRG-TME_score-The_information_of_CRG_score_and_TME_score
Genes (15): ASF1B, FBXL19, CHAF1A, EID2B, TSPYL2, MYO1C, APOBEC3B, SMYD2, ZHX3, IGFBP7, CHAF1B, MOCS1, PKM, UCHL5, FOXP3
